Paper: PMC11450150
Gene lists read by software from the paper's tables and supplementary files (Rummagene). Names were converted to human gene symbols, whatever the organism studied; row order is not kept.

Column: 41598_2024_73571_MOESM2_ESM.xlsx-pyroptosis-id
Genes (337): ABL1 ACE2 ADORA1 ADORA2A ADORA2B ADORA3 AGER AIM2 AKT1 ALK ANO6 ANXA1 ANXA2 APAF1 APIP APOE APOL1 ASIC1 ATF6 ATG3 ATG7 BAK1 BAX BCL2 BECN1 BHLHE40 BHLHE41 BIRC2 BIRC3 BNIP3 BRCC3 BRD4 BSG BST2 BTK CAMP CAPN1 CARD8 CASP1 CASP3 CASP4 CASP5 CASP6 CASP8 CASP9 CD14 CD274 CDC37 CDK9 CEBPB CEP55 CGAS CHI3L1 CHMP1A CHMP2A CHMP2B CHMP3 CHMP4A CHMP4B CHMP4C CHMP6 CHMP7 CHRFAM7A CLEC5A CPTP CRTAC1 CSNK1A1 CTSG CTSV CXCL8 CYCS DDX3X DHX9 DNMT1 DNMT3A DNMT3B DPEP1 DPP8 DPP9 DRD2 DUOX1 E2F4 EED EEF2K EGFR ELANE ELAVL1 EPHA2 ERP44 EZH2 FADD FGF21 FMR1 FNDC4 FNDC5 FOXO3 FOXP3 FPR2 GBP1 GBP5 GJA1 GLMN GPER1 GSDMA GSDMB GSDMC GSDMD GSDME GSK3B GSTO1 GZMA GZMB H2AB1 H2AC14 H2AC18 H2AC19 H2AC20 H2AC4 H2AC6 H2AC7 H2AC8 H2AJ H2AX H2AZ1 H2AZ2 H2BC1 H2BC10 H2BC11 H2BC12 H2BC13 H2BC14 H2BC15 H2BC17 H2BC21 H2BC26 H2BC3 H2BC4 H2BC5 H2BC6 H2BC7 H2BC8 H2BC9 H3-3A H3-3B H3C1 H3C10 H3C11 H3C12 H3C13 H3C14 H3C15 H3C2 H3C3 H3C4 H3C6 H3C7 H3C8 H4C1 H4C11 H4C12 H4C13 H4C14 H4C15 H4C2 H4C3 H4C4 H4C5 H4C6 H4C8 H4C9 HDAC6 HMGB1 HSP90AA1 HSP90AB1 HTRA1 HUWE1 ICAM1 IFI16 IFIH1 IKBKE IKZF1 IL13 IL13RA2 IL18 IL18BP IL1A IL1B IL1RN IL27 IL32 IL36B IL36G IRAK3 IRF1 IRF2 IRF3 IRGM JUN KIF23 LOC102724334 LRPPRC LY96 LYST MALT1 MAP3K7 MAPK14 MDM2 MEFV MELK METTL14 METTL3 MKI67 MLKL MMP1 MPEG1 MRE11 MST1 MUC20 MYD88 NAIP NCR1 NDUFA13 NEDD4 NEK7 NFE2L2 NFKB1 NFS1 NINJ1 NLRC4 NLRP1 NLRP13 NLRP3 NLRP6 NLRP7 NLRP9 NLRX1 NOS1 NOS2 NR1H2 ORMDL3 OSM P2RX7 PAK2 PANX1 PARP1 PCSK9 PDCD6IP PECAM1 PGF PIF1 PKM PKN2 POLA1 POLA2 POP1 PPARG PRDM1 PRF1 PRIM1 PRIM2 PRKN PRMT5 PRTN3 PTEN PTGS2 PTPN11 PYCARD PYDC2 RAB5A RBBP4 RBBP7 RIPK1 RIPK3 RNF103-CHMP3 SCAF11 SDHB SEC22B SERPINB1 SESN2 SETD7 SEZ6L2 SIGLEC14 SIRT1 SLC16A4 SLC30A7 SMIM1 SNIP1 SQSTM1 STAT3 STING1 STK4 STXBP2 STXBP3 SUGT1 SUZ12 TCEA3 TET2 TFAM TFAP2A TLR2 TLR3 TLR8 TLR9 TNF TNFSF13B TP53 TP63 TRAF6 TREM1 TREM2 TRIM21 TRIM24 TRIM31 TRPM2 TSLP TUBB6 TXNIP UBE2D2 UBE2D3 UBR2 UCP1 USF2 USP24 USP47 USP8 UTS2 VCAM1 VDR VIM VPS28 VPS4B VTN YWHAE YWHAZ ZBP1 ZDHHC1 ZNF532

Column: 41598_2024_73571_MOESM2_ESM.xlsx-parthanatos-id
Genes (23): ADPRS AIFM1 AIMP2 CAST CUL4A DCAF10 DDB1 DIABLO ESR1 ESR2 FEN1 GPX4 MAPK8 MCL1 NAMPT OTUD1 PARP1 PTEN RAB33A RIPK1 RNF146 SQSTM1 TOMM20

Column: 41598_2024_73571_MOESM2_ESM.xlsx-necrosis-id
Genes (458): ACAN ACE ACE2 ACP5 ACTA1 ACTA2 ADA2 ADAM10 ADAM17 ADAMTS2 ADAMTSL2 ADAR ADIPOQ AFP AGER AKT1 ALB ALOX5 ANGPT1 ANXA5 APOA1 APOB APOE APOH APOL1 ARSB B2M BAG4 BAK1 BAX BCL2 BCL2L1 BGLAP BGN BID BIRC2 BIRC3 BIRC5 BMP2 BMP6 BMP7 BPI BRAF C1QTNF1 C1QTNF2 C1QTNF3 C1QTNF4 C1QTNF5 C1QTNF6 C1QTNF7 C1QTNF8 C1QTNF9 C1QTNF9B C4A CALCA CASP1 CASP10 CASP2 CASP3 CASP4 CASP5 CASP7 CASP8 CASP9 CAT CBS CCL11 CCL2 CCL20 CCL3 CCL4 CCL5 CCR1 CCR6 CD14 CD27 CD36 CD4 CD40 CD40LG CD70 CD8A CDH23 CDKN2A CDKN3 CFLAR CHUK COL1A1 COL1A2 COL2A1 COL3A1 COL5A1 COL5A2 COMP CPT2 CREB1 CREBBP CRP CSF1 CSF2 CSF3 CST3 CTC1 CTLA4 CTNNB1 CTSK CXCL10 CXCL8 CXCR3 CYCS CYLD DKC1 DNM1L DSPP DVL3 EDA EDA2R EDAR EDN1 EGF EGFR EGR1 ELANE ELN ELP1 ENG EP300 EPO ERAP1 ESR1 EXT1 F10 F2 F3 F5 FABP1 FADD FAS FASLG FBN1 FBN2 FCGR2A FCGR3A FGF2 FGFR1 FLNA FLNC FN1 FOS FOXE3 GAPDH GATA4 GBA1 GHRL GNPTAB GPT GSDME GZMB HAVCR1 HBB HEY2 HGF HIF1A HLA-A HLA-B HLA-C HLA-DQB1 HLA-DRB1 HMGB1 HMOX1 HP HSP90AA1 HSPA1A IBSP ICAM1 IFNA1 IFNA2 IFNB1 IFNG IFNGR1 IGF1 IGFBP3 IKBKB IKBKG IKZF1 IL10 IL11 IL12A IL12B IL13 IL15 IL17A IL18 IL18R1 IL1A IL1B IL1R1 IL1RAPL2 IL1RN IL2 IL23R IL2RA IL2RB IL3 IL32 IL33 IL4 IL4I1 IL5 IL6 IL6R IL6ST IL7 INS INSR IRAK1 IRF1 IRF3 IRS1 ITGAM ITGB2 ITGB3 JAG1 JAK2 JUN KITLG KRAS KRT18 LBP LCN2 LEP LIF LITAF LOX LPL LTA LTB LTBR MAP3K1 MAP3K14 MAP3K5 MAP3K7 MAPK1 MAPK14 MAPK3 MAPK8 MAPKAPK2 MAT2A MATN3 MB MBL2 MECOM MED12 MEFV MET MFAP5 MIF MLKL MMP1 MMP12 MMP13 MMP14 MMP2 MMP3 MMP8 MMP9 MPO MT-ATP6 MT-CO1 MT-ND6 MTHFR MYC MYD88 MYH11 MYLK NAGLU NDE1 NEK9 NFE2L2 NFKB1 NFKBIA NGFR NHP2 NLRP3 NOD2 NOP10 NOS2 NOS3 NOTCH1 NPM1 NPPA NR3C1 NTRK1 NUP62 OGA OLR1 OPTN OTULIN PARN PARP1 PECAM1 PIK3C2A PIK3CA PIK3CG PLA2G4A PLOD1 POLG POLG2 POMC PPARA PPARG PRF1 PRKG1 PRKN PRL PROC PROS1 PSMD2 PSTPIP1 PTGS1 PTGS2 PTH PTPN11 PTPRC PTX3 RANBP2 RB1 RELA RELT REN RETN RIGI RIPK1 RIPK3 ROBO4 RTEL1 RUNX2 RYR1 SAMHD1 SCARB2 SELE SELL SELP SERPINA1 SERPINC1 SERPINE1 SGCA SH2D1A SIL1 SLC17A5 SLC22A12 SLC25A19 SLC2A1 SLC2A10 SMAD2 SMAD3 SMAD4 SMAD6 SMPD1 SOD1 SOD2 SP1 SPP1 SRC SRFBP1 STAC3 STAT1 STAT3 STAT4 STEAP4 STING1 TANK TERT TGFA TGFB1 TGFB2 TGFB3 TGFBR1 TGFBR2 THBD THBS1 THSD4 TICAM1 TIMP1 TIMP3 TINF2 TIPE1 TIPE2 TIPE3 TLR2 TLR3 TLR4 TLR9 TNF TNFAIP1 TNFAIP2 TNFAIP3 TNFAIP6 TNFAIP8 TNFRSF10A TNFRSF10B TNFRSF10C TNFRSF10D TNFRSF11A TNFRSF11B TNFRSF12A TNFRSF13B TNFRSF13C TNFRSF14 TNFRSF17 TNFRSF18 TNFRSF19 TNFRSF1A TNFRSF1B TNFRSF21 TNFRSF25 TNFRSF4 TNFRSF6B TNFRSF8 TNFRSF9 TNFSF10 TNFSF11 TNFSF12 TNFSF12-TNFSF13 TNFSF13 TNFSF13B TNFSF14 TNFSF15 TNFSF18 TNFSF4 TNFSF8 TNFSF9 TONSL TP53 TRADD TRAF1 TRAF2 TRAF3 TRAF4 TRAF5 TRAF6 TRAP1 TREX1 TRPS1 TRPV4 TYK2 TYMS UBC UMOD USB1 VCAM1 VDR VEGFA VWF WNT5A WRAP53 XIAP ZFP36

Column: 41598_2024_73571_MOESM2_ESM.xlsx-necrosis_like_morphology-id
Genes (73): ABL1 AIFM1 AKT1 ANXA5 ATG3 ATG4B AURKA BAX BCL2 BCL2L1 BECN1 BNIP3 CAPN1 CASP1 CASP2 CASP3 CASP8 CASP9 CAT CYCS DIABLO ENDOG ENO1 FAS FASLG FGF14 FOXP3 GAPDH GP6 GSS HIF1A HMGB1 HSPA5 HTRA2 IAPP IFNG IL2RA KRT20 KRT5 LETM1 MAP1LC3A MBL2 MYC MYO10 NFKB1 NLRP3 NRIP1 PAFAH1B1 PARP1 PDLIM1 PEPD PGR PLA2G7 PRKAA1 RAC1 RIPK1 RPAIN SLC2A1 SP1 TKT TNFRSF10A TNFRSF10B TNFRSF12A TNFRSF1A TNFRSF6B TNFSF10 TNFSF12 TNFSF15 TP53 TYMS USF3 VIM XBP1

Column: 41598_2024_73571_MOESM2_ESM.xlsx-necroptosis-id
Genes (489): ACHE ACTB ACTC1 ACVR1B ADAMTSL4 AFG3L2 AFP AGFG1 AGO2 AHR AHSG AIFM1 AIFM2 AIM2 ANXA1 AP2B1 AP2S1 APC ARHGEF2 ASIC1 ATAD3A ATF4 ATG5 ATP2A1 AURKA AURKC AVEN AXL BAG2 BANF1 BAP1 BAX BBC3 BCL2 BCL2L1 BCLAF1 BDNF BECN1 BID BIRC2 BIRC3 BMI1 BNIP3 BRAF BRD4 BUB1B C20orf204 C5 C6 C7 C9 CAD CADM1 CALM1 CALM2 CALM3 CALU CAPZA1 CASP1 CASP10 CASP2 CASP6 CASP8 CBL CCL2 CCNT1 CCT3 CCT5 CCT6A CCT8 CD274 CD40LG CD74 CDC37 CDC7 CDK9 CDKN2A CEP170 CERK CFLAR CHL1 CHMP1A CHMP4B CHUK CLEC7A CLINT1 CLTC CNBP COPA COPB2 COPS2 COXFA4 CPSF3 CPSF6 CTSB CTSD CTSH CTSL CTSS CUL4A CXCL1 CXCL5 CYLD CYP3A4 DAPK1 DDX17 DDX3X DDX5 DIABLO DIRAS3 DNAJA1 DNAJA2 DNM1L DPEP1 DRD2 DSTYK DYNLL1 EEF1A1 EEF2 EGFR EGR1 EIF2A EIF2AK3 EIF4B EIF4EBP1 ELAVL1 EMD EPAS1 ESR2 EZH2 FADD FAP FAS FASLG FASN FIP1L1 FKBP1A FLII FLNC FLOT1 FLOT2 FLT3 FMR1 FNDC4 FNDC5 FPR1 FUS G6PD GBE1 GJA1 GJB1 GNLY GOSR1 GPX4 GSDMD GSK3A GSK3B GSN H1-5 HGF HIF1A HMGB1 HMOX1 HNRNPA1 HNRNPA2B1 HNRNPF HNRNPH1 HNRNPH3 HNRNPL HNRNPM HNRNPU HOOK1 HPRT1 HSP90AA1 HSP90AB1 HSPA1A HSPA1B HSPA4 HSPA5 HSPA8 HSPA9 HSPD1 HTRA2 ID1 IDH1 IDH2 IDO1 IFNB1 IFNG IGF2BP1 IGF2BP3 IKBKB IKBKE IKBKG IL1A IL24 IL37 IL4 IPMK IQSEC1 IRAK1 IRF3 ITPK1 IVNS1ABP JAK1 KHDRBS1 KIAA1191 KIF11 KL KLF6 KLHDC10 KRT1 KRT10 KRT14 KRT16 KRT18 KRT19 KRT2 KRT5 KRT6A KRT7 KRT8 KRT86 KRT9 LAMP2 LARP1 LEF1 LGALS1 LGALS3 LITAF LRP1 LRRFIP2 LTBP1 MAP1B MAP1LC3A MAP3K7 MAPK1 MAPK14 MAPK3 MAPK8 MAPKAPK2 MEFV MERTK METTL3 MIB2 MIF MKRN1 MLKL MMP13 MPP1 MPRIP MRPS12 MTOR MVP MYC MYH14 MYH9 MYL6 MYO1C MYO5A MYO6 NAT2 NFAT5 NFE2L2 NFKB1 NFKBIA NFS1 NGFR NLRP3 NOD2 NOX4 NPM1 NQO1 NRIP1 NSUN2 NUCLEOLIN NUP214 OGT OPTN OTULIN PABPC1 PABPN1 PADI4 PAK1 PANX1 PARK7 PARP1 PAWR PCBP1 PCM1 PDCD6IP PDIA4 PDLIM7 PELI1 PFKL PGAM5 PGLYRP1 PIKFYVE PINK1 PITPNA PKM PKP2 PLEC PLK1 PNKD PPM1B PPP1CB PPP1R3G PRDX1 PRKAA1 PRKAA2 PRKN PRPF8 PRPS1 PRSS1 PSMA3 PSMC4 PTEN PTGES3 PTPN6 PYCARD PYGM RALBP1 RANBP2 RARG RB1 RBCK1 RBMX RCN1 RELA RIGI RIOK1 RIPK1 RIPK2 RIPK3 RNF31 RNGTT RPL10A RPL11 RPL12 RPL13 RPL13A RPL15 RPL22 RPL23A RPL26 RPL27 RPL3 RPL35 RPL4 RPL5 RPL7 RPL7A RPL9 RPLP2 RPS10 RPS12 RPS13 RPS14 RPS16 RPS17 RPS19 RPS20 RPS23 RPS24 RPS26 RPS27 RPS29 RPS3 RPS6 S100A10 S100A4 S100A6 SERTAD1 SF1 SFPQ SFTPA1 SGK1 SHARPIN SIRT2 SIRT3 SIRT5 SIRT6 SKP2 SLC16A1 SLC25A1 SLC25A10 SLC25A13 SLC25A37 SLC25A5 SLC25A6 SLC30A9 SLC39A7 SMN1 SMN2 SNCA SNRPE SOAT1 SOX17 SP1 SPATA2 SQSTM1 SRC SRSF1 SSBP1 STAT3 STING1 STK38 STUB1 SVIL SYNCRIP TAB1 TAB2 TAB3 TANK TARDBP TBK1 TCOF1 TCP1 TET2 TGFBR1 TICAM1 TIMM50 TLR3 TLR4 TNF TNFAIP3 TNFRSF10A TNFRSF10B TNFRSF1A TNFRSF1B TNFRSF21 TNFRSF25 TNFRSF8 TNFSF10 TNFSF12 TNIP1 TNIP2 TNIP3 TNNT2 TP53 TP53I3 TP63 TPM1 TPM2 TPM3 TRADD TRAF2 TRAF3 TRAF5 TRAF6 TRIM24 TRIM28 TRPC6 TRPM7 TSC2 TUBA1B TUBA1C TUBA4A TUBB4A TUBB4B TUBB6 TUFM TXN TYRO3 UBC UBE2D3 UBE2L3 UBR2 UCHL1 UGDH UHRF1 ULK1 USP22 UVRAG VCP VDAC2 VIL1 VIM XBP1 XIAP XRCC1 XRCC5 XRCC6 XRN2 YWHAE YWHAG ZBP1 ZNF7

Column: 41598_2024_73571_MOESM2_ESM.xlsx-lysosome_dependent_cell_death-id
Genes (192): ABL1 ABL2 ACP2 AGFG1 AHR AKT1 ANXA2 APOD AQP2 ARL8B ARSA ATG13 ATG4A ATG5 ATM ATP13A2 BACE2 BCL2L11 BECN1 C9orf72 CACYBP CALCOCO2 CAPN1 CBL CBLB CBLL1 CD1D CD274 CD36 CD86 CDK4 CDK6 CFLAR CHEK1 CLCN7 CLDN5 CSNK1A1 CSNK1E CTNND1 CTSB CTSD CTSK CTSL CTSV CUL1 DACT1 DAPK1 DDR1 EGF EGFR EI24 FLT1 FOXO3 FYCO1 GAA GABARAP GABARAPL1 GABARAPL2 GABRA1 GBA1 GDF15 GPSM1 GSK3B HCK HDAC6 HGS HIF1A HMGB1 HSPA5 HSPA8 IAPP ICAM1 IFNAR1 IFNGR1 IGF1R IKBKB IL1B IL1R1 IL6 IL6ST ILKAP IRAK1 IRF3 ITGA5 JAK2 KCNB1 KDM7A LAMP1 LAMP2 LAMTOR5 LGALS8 MAEL MAP1LC3A MAP1LC3B MAP1LC3C MAP3K7 MAPK14 MCL1 MCOLN1 MCOLN2 MCOLN3 MITF MREG MSTN MTOR NCOA4 NEDD4 NLRP3 NLRP6 NOTCH3 NUMB PARK7 PARP1 PDCD1 PDE1C PEBP1 PHLPP1 PKLR PKM PLEKHM1 PPARG PPIA PRKAA1 PROM1 PTGS2 PTPN11 RAB21 RAB5A RAB7A RB1CC1 RIPK1 RIPK3 RNF41 ROBO3 ROR2 RPS27A RPS6KA3 RPTOR SBF2 SCFD1 SEC22B SERPINB3 SHC1 SHFL SIGLEC15 SIRT1 SLC1A5 SLC2A12 SMCR8 SMPD1 SNAP23 SQSTM1 SRC STK11 STK4 STUB1 STX5 STX6 TAB2 TAB3 TFEB TGFBR2 TIFAB TNF TNK2 TP53 TRAF2 TRAF6 TRIM28 TSC1 TSC2 UBB UBC UBE2D1 UBE2D2 UBE2D3 UBE2E1 ULK1 ULK2 VAMP7 VAMP8 VCP VHL VPS11 VPS16 VPS18 VPS33A VPS41 VPS4B VTN XRCC5 YAP1

Column: 41598_2024_73571_MOESM2_ESM.xlsx-intrinsic_apoptosis-id
Genes (492): AATF ABCB1 ABCC1 ABL1 ACHE ACIN1 ACTA2 ACTC1 ACTN2 ACVR1 ADA AEN AIFM1 AKT1 AKT2 AKT3 ALB ALOX5 ANXA5 APAF1 API5 APP AR AREL1 ATF2 ATG5 ATM ATP1A1 ATR ATRAID AVEN BAD BAG1 BAG3 BAG6 BAK1 BAX BBC3 BCAP31 BCL10 BCL2 BCL2A1 BCL2L1 BCL2L10 BCL2L11 BCL2L13 BCL2L14 BCL2L2 BCL6 BCR BDNF BECN1 BFAR BID BIK BIRC2 BIRC3 BIRC5 BIRC6 BIRC7 BMF BMP4 BMP6 BNIP3 BNIP3L BOK BRAF BRCA1 BRCA2 C1QBP CAAP1 CADM3 CAPN2 CARD16 CARD8 CASP1 CASP10 CASP14 CASP2 CASP3 CASP4 CASP5 CASP6 CASP7 CASP8 CASP8AP2 CASP9 CAST CAT CAV1 CAV3 CBL CBLIF CCAR1 CCAR2 CCL2 CCNA2 CCNB1 CCND1 CD27 CD274 CD4 CD40 CD40LG CD69 CDC25C CDH1 CDK1 CDK11B CDK2 CDK4 CDK5 CDK6 CDKN1A CDKN1B CDKN2A CDKN3 CFLAR CHEK1 CHEK2 CHUK CIAPIN1 CLU CRADD CREB1 CREBBP CSE1L CSF2 CSNK2A1 CSNK2A2 CTLA4 CTNNB1 CTSB CTSD CUBN CXCL12 CXCL8 CXCR4 CYCS DAPK1 DAPK2 DAPK3 DAXX DDIAS DDIT3 DES DFFA DFFB DIABLO DMD DNM1L DSG2 DSP DYNLL1 DYSF E2F1 ECSCR EGF EGFR EIF2AK2 EIF5A ELAPOR1 ENDOG EP300 EPO ERBB2 ERBB3 ERN1 ESR1 ESR2 EZH2 F10 F11 F2 F3 F5 F8 F9 FADD FAF1 FAS FASLG FASN FGF2 FGFR1 FGFR2 FGFR3 FHIT FLNC FLT3 FOS FOXO1 FOXO3 FOXP3 FUT2 GAPDH GDAP1 GDF15 GDNF GJA1 GORASP1 GSDMD GSDME GSK3B GSN GZMB H2AX HDAC1 HDAC9 HGF HIF1A HINT1 HIPK2 HMGB1 HMOX1 HRAS HRK HSP90AA1 HSP90AB1 HSPA1A HSPA4 HSPA5 HSPB1 HSPD1 HTRA2 ICAM1 IER3 IER3IP1 IFI27 IFNA1 IFNG IGF1 IGF1R IGFBP3 IKBKB IKBKG IL10 IL13 IL15 IL1B IL2 IL24 IL2RA IL3 IL4 IL5 IL6 INS IRF1 IRF3 IRS1 ITPR1 JAG1 JAK1 JAK2 JAK3 JUN JUP KAT5 KDR KIT KLHL9 KRAS KRT18 LAMP2 LCK LDB3 LGALS1 LGALS3 LIM2 LMNA LMNB1 LRP2 MADD MAP2K1 MAP2K4 MAP3K1 MAP3K5 MAP3K7 MAPK1 MAPK10 MAPK11 MAPK14 MAPK3 MAPK8 MAPK8IP1 MAPK9 MAPT MCL1 MDM2 MDM4 MEF2A MET MFN2 MIP MKI67 MLH1 MMP2 MMP9 MOAP1 MPZ MT-CYB MTOR MYBPC3 MYC MYH6 MYH7 MYL3 NAIP NDRG1 NFE2L2 NFKB1 NFKBIA NGF NGFR NKX2-5 NLRP1 NOL3 NOS2 NOS3 NOTCH1 NPM1 NQO1 NR3C1 NR4A1 NRAS NTRK1 NUPR1 OPA1 OPTN PAK2 PARP1 PAWR PCNA PCSK9 PDCD1 PDCD10 PDCD4 PDCD5 PDCD6 PDCD6IP PEA15 PERP PIDD1 PIK3CA PIK3CG PIK3R1 PIM1 PKP2 PLEKHF1 PLK1 PMAIP1 PML PPARG PPIA PPM1D PPP1R13B PPP1R13L PPP1R15A PRF1 PRKCA PRKCB PRKCD PRKCE PRKCI PRKD1 PRKN PRPF8 PSEN1 PTEN PTGS2 PTK2 PTPA PTPMT1 PTPN11 PTPN13 PYCARD RAC1 RAF1 RARA RASGRP1 RB1 RELA RET RIPK1 RIPK2 RIPK3 RNASEL RNF7 RPS3 RPS6KB1 S100A9 SCN5A SEPTIN4 SFN SH3KBP1 SHC1 SIRT1 SIVA1 SLC25A4 SMPD1 SNCA SOCS3 SOD1 SOD2 SOS1 SP1 SPHK1 SPP1 SQSTM1 SRC SREBF1 STAT1 STAT3 STAT5A STIM1 STK11 STK17B STK24 STK3 STK4 STYXL1 SUMO1 SYVN1 TAF6 TAFAZZIN TCN1 TCN2 TERT TET2 TGFB1 TGM2 TIA1 TIMP1 TLR2 TLR3 TLR4 TMBIM6 TMEM43 TNF TNFAIP3 TNFRSF10A TNFRSF10B TNFRSF10C TNFRSF10D TNFRSF11B TNFRSF12A TNFRSF1A TNFRSF1B TNFRSF21 TNFRSF25 TNFSF10 TNFSF11 TNFSF12 TNFSF13B TNNI3 TNNT2 TOP1 TP53 TP53AIP1 TP53BP2 TP63 TP73 TPM1 TRADD TRAF1 TRAF2 TRAF3 TRAF6 TRIAP1 TSC2 TTN TXN UACA VCP VDAC1 VEGFA VHL VIM VWF WWOX XAF1 XBP1 XIAP YAP1 YWHAB YWHAE YWHAG YWHAH YWHAQ YWHAZ YY1

Column: 41598_2024_73571_MOESM2_ESM.xlsx-immunogenic_cell_death-id
Genes (494): ABCB1 ABCC1 ABCG2 ABL1 ACE ADA ADAM10 AFP AGER AHR AKT1 ALB ALCAM ALK ALPP ANK2 ANPEP ANTXR2 ANXA1 ANXA2 ANXA5 APC APOB APP AREG ARID1A ATM ATR ATRX AURKA B2M BAD BAK1 BAP1 BAX BCAP31 BCL2 BCL2L1 BCL6 BCR BECN1 BGLAP BID BIRC2 BIRC3 BIRC5 BMI1 BMP2 BMP4 BMP6 BRAF BRCA1 BRCA2 BRD4 BSG BTK C11orf65 C3 CA9 CACNA1A CALCA CALM1 CALM2 CALM3 CALR CASP1 CASP3 CASP6 CASP7 CASP8 CASP9 CAT CAV1 CCL2 CCL3 CCL5 CCND1 CCND2 CCR5 CCR6 CCR7 CD14 CD19 CD2 CD209 CD22 CD247 CD27 CD274 CD28 CD33 CD34 CD36 CD38 CD3E CD4 CD40 CD40LG CD44 CD46 CD47 CD55 CD59 CD68 CD69 CD70 CD79A CD79B CD80 CD81 CD86 CD8A CD99 CDH1 CDK1 CDK4 CDK6 CDKN1A CDKN2A CDKN3 CEACAM1 CEACAM3 CEACAM5 CEACAM6 CEP85L CFLAR CHAT CHGA CIITA CLU COL2A1 CP CR1 CR2 CREB1 CREBBP CSF1 CSF1R CSF2 CSF3 CTLA4 CTNNA1 CTNNB1 CTSD CXADR CXCL10 CXCL12 CXCL8 CXCR3 CXCR4 CYCS CYP1A1 CYP2A6 DDX3X DNMT3A DPP4 DSE E2F1 EGF EGFR EGR1 EIF2AK3 ELANE ELN ENG ENO2 EPAS1 EPCAM EPHA2 EPO ERBB2 ERBB3 ERBB4 ETS1 F2 F3 F5 FANCD2 FAS FASLG FBXW7 FCGR2B FCGR3A FGF1 FGF2 FGFR1 FGFR2 FGFR3 FGFR4 FH FHIT FLT3 FN1 FOS FOXP3 FUS FYN G6PD GAPDH GATA2 GATA4 GBA1 GFAP GLB1 GNAS GPC3 GRN GRP GSK3B GZMB H2AX HAVCR2 HBG1 HDAC9 HFE HGF HIF1A HLA-A HLA-B HLA-C HLA-DPB1 HLA-DQB1 HLA-DRB1 HLA-G HMGB1 HMOX1 HRAS HSP90AA1 HSPA4 HSPA5 HSPA8 HSPB1 HSPD1 HSPG2 ICAM1 ICOS ICOSLG IDH1 IDO1 IFNA1 IFNB1 IFNG IGF1 IGF1R IGH IL10 IL11 IL12B IL13 IL15 IL17A IL18 IL1A IL1B IL2 IL21 IL2RA IL2RB IL3 IL4 IL4R IL5 IL6 IL6ST IL7 ING1 INS IRF1 IRF4 ITGA2 ITGA2B ITGA4 ITGA6 ITGAL ITGAM ITGAV ITGB1 ITGB2 ITGB3 ITGB4 JAK1 JAK2 JUN KCNH2 KDR KIR2DL1 KIR2DL3 KIT KITLG KLF4 KLRK1 KRAS KRT19 KRT8 LEP LEPR LGALS1 LHCGR LIG4 LMNA LTA MAP2 MAPK1 MAPK14 MAPK3 MAPK8 MAPT MBP MCL1 MDM2 MIF MITF MKI67 MLH1 MME MMP1 MMP14 MMP2 MMP3 MMP9 MPL MPO MS4A1 MSH6 MSN MTOR MUC1 MUC4 MYC MYCN MYD88 MYH9 MYL2 MYLK NANOG NCAM1 NECTIN1 NEDD9 NES NEUROD1 NFATC1 NFATC2 NFE2L2 NFKB1 NFKBIA NGF NGFR NLRP3 NOS2 NOTCH2 NPM1 NR3C1 NRAS NRG1 NT5E NTRK1 NTRK2 NTRK3 NUMA1 P2RX7 PARD3 PARK7 PARP1 PCNA PDCD1 PDCD1LG2 PDGFB PDGFRA PDPN PDX1 PIK3CA PIK3R1 PLA2G6 PLAT PLAU PLAUR PMS2 PNP POLE POU5F1 PPARG PRF1 PRKCA PRKCB PRKDC PROM1 PSAP PSCA PTCH1 PTEN PTGS2 PTHLH PTPN11 PTPN22 PVR RAC1 RB1 RELA RET RHD RIPK1 RIPK3 ROS1 RPS27A S100B SCN4A SCN5A SELE SELL SELP SEMA3A SERPINA3 SERPINE1 SHC1 SLC4A1 SMARCA4 SMN1 SNCA SOD1 SOD2 SOX2 SOX9 SP1 SPP1 SRC SST STAT1 STAT3 STAT5A STK11 SYK TBK1 TCL1A TERT TET2 TF TFRC TGFA TGFB1 TGFB2 TGFBR2 TGM2 TH THBD THBS1 THPO THY1 TIMP1 TJP1 TLR2 TLR3 TLR4 TLR7 TLX1 TNF TNFRSF10A TNFRSF10B TNFRSF10C TNFRSF10D TNFRSF11A TNFRSF1A TNFRSF1B TNFRSF8 TNFSF10 TNFSF11 TNFSF13B TOP2A TP53 TP63 TP73 TRA TRAF6 TRB TRD TRG TSC1 TSC2 TTN TTR TXN TYR VCAM1 VCP VDR VEGFA VHL VIM VIP VTCN1 VWF WT1 XIAP XRCC5 XRCC6

Column: 41598_2024_73571_MOESM2_ESM.xlsx-ferroptosis-id
Genes (255): ABCC1 ACADSB ACO1 ACOT1 ACSL3 ACVR1B AEBP2 AGPS ALB ALDH3A2 ALOX12B ALOX15B ALOXE3 AMN ANGPTL7 ANO6 AQP3 AQP5 AQP8 ARRDC3 ASNS ATF2 ATG13 ATG16L1 ATG3 ATG4D ATG7 ATM ATP6V1G2 AURKA BACH1 BCAT2 BID BMAL1 BNIP3 BRD2 BRD3 BRDT BRPF1 CA9 CAPG CARS1 CAV1 CD44 CD82 CDCA3 CDH1 CDKN2A CDO1 CEBPG CHMP5 CHMP6 CHP1 CISD1 CISD2 CS CXCL2 CYB5R1 CYBB CYP4F8 DAZAP1 DCAF7 DDIT3 DDIT4 DECR1 DNAJB6 DPP4 DRD4 DRD5 DUOX1 DUOX2 DUSP1 EGFR EGLN2 EIF2AK4 ELOVL5 EMC2 ENPP2 EPAS1 FADS1 FADS2 FANCD2 FAR1 FBXW7 FH FLT3 FNDC5 FXN FZD7 G6PD GABARAPL1 GABARAPL2 GABPB1 GCH1 GDF15 GPAT4 GPT2 GPX2 GRIA3 GSK3B HAMP HAVCR1 HBA1 HCAR1 HELLS HERPUD1 HIC1 HILPDA HNF4A HRAS HSD17B11 IDH1 IFNG IL1B IL33 INTS2 ISCU JDP2 JUN KLHL24 KRAS LAMP2 LCE2C LIG3 LONP1 LPIN1 LRRFIP1 LURAP1L LYRM1 MAFG MAP1LC3A MAP3K11 MAP3K5 MAPK8 MAPK9 MIOX MLLT1 MMD MMP13 MT1G MT3 MTCH1 MTDH MTOR MUC1 MYB NCF2 NEDD4L NF2 NFS1 NGB NNMT NOS2 NOX1 NOX3 NOX5 NQO1 NR1D1 NR1D2 NR4A1 NRAS NT5DC2 OSBPL9 OTUB1 OXSR1 P4HB PANX1 PARK7 PCK2 PEBP1 PEX10 PEX12 PEX2 PEX3 PEX6 PGD PHF21A PHKG2 PIR PLA2G6 PLIN2 PLIN4 PML POM121L12 POR PRDX1 PRDX6 PRKAA1 PRKAA2 PROM2 PSAT1 PTEN PTGS2 RB1 RELA RGS4 RIPK1 RPTOR SAT1 SCP2 SELENOI SELENOS SETD1B SIRT3 SLC16A1 SLC1A4 SLC2A1 SLC2A12 SLC2A14 SLC2A3 SLC2A6 SLC2A8 SLC39A14 SLC7A5 SMAD7 SNX4 SOCS1 SP1 SRC SREBF1 SREBF2 SRXN1 STEAP3 STK11 STMN1 SUV39H1 TBK1 TFAP2C TFR2 TGFBR1 TIMM9 TLR4 TMBIM4 TNFAIP3 TP63 TRIB3 TSC22D3 TTPA TUBE1 TXNIP TXNRD1 UBC ULK1 ULK2 USP7 VEGFA VLDLR WIPI1 WIPI2 XBP1 YWHAE YY1AP1 ZFP36 ZFP69B ZNF419

Column: 41598_2024_73571_MOESM2_ESM.xlsx-extrinsic_apoptosis-id
Genes (488): ABCB1 ABCC1 ABL1 ACE ACHE ACIN1 AGER AIFM1 AKT1 ALB ALOX5 ANXA1 ANXA5 APAF1 APEX1 APP AR ARFGEF2 ATG14 ATG5 ATM ATR AVEN BAD BAG3 BAG6 BAK1 BAX BBC3 BCAP31 BCL10 BCL2 BCL2A1 BCL2L1 BCL2L10 BCL2L11 BCL2L12 BCL2L14 BCL2L15 BCL2L2 BCL2L2-PABPN1 BDNF BECN1 BEX3 BFAR BID BIK BIRC2 BIRC3 BIRC5 BIRC6 BIRC7 BMP2 BMP4 BMP6 BNIP3 BOK BRAF BRCA1 C1QBP CAPN1 CASP1 CASP10 CASP12 CASP14 CASP2 CASP3 CASP4 CASP5 CASP6 CASP7 CASP8 CASP8AP2 CASP9 CAT CAV1 CBL CCAR1 CCL2 CCL3 CCL5 CCNA2 CCNB1 CCND1 CCND3 CCR5 CCR6 CD27 CD274 CD36 CD4 CD40 CD40LG CD69 CD80 CD8A CDC25C CDH1 CDK1 CDK2 CDK4 CDK5 CDK6 CDKN1A CDKN1B CDKN2A CFLAR CHEK1 CHEK2 CHUK CLU CRADD CREB1 CREBBP CRP CSF2 CSF3 CTLA4 CTNNB1 CXCL12 CXCL2 CXCL5 CXCL8 CXCR3 CXCR4 CYCS CYLD DAB2IP DAPK1 DAPK2 DAPK3 DAXX DDIT3 DDX3X DEDD DEDD2 DFFA DFFB DIABLO DNAJA3 DNASE1L3 DNM1L DUSP19 E2F1 EDN1 EGF EGFR EGR1 EIF2AK3 EIF2S1 ELANE ENDOG EP300 EPO ERBB2 ERBB3 ESR1 ESR2 EZH2 F10 F2 F2R F3 F5 F7 F9 FADD FAF1 FAIM FAIM2 FANCD2 FAS FASLG FASN FCER2 FCMR FGF2 FGFR1 FGFR2 FGFR3 FLT3 FN1 FOS FOXO1 FOXO3 FOXP3 G0S2 GADD45A GADD45B GAPDH GCG GDF15 GDNF GSK3A GSK3B GSN GSTP1 GZMB H2AX HDAC9 HGF HIF1A HIPK2 HLA-DRB1 HMGB1 HMGCR HMOX1 HP HRAS HSP90AA1 HSP90AB1 HSPA1A HSPA4 HSPA5 HSPA8 HSPB1 HTRA2 HTT IAPP ICAM1 IER3 IFI27 IFI6 IFIH1 IFNA1 IFNB1 IFNG IGF1 IGF1R IGF2 IGFBP3 IKBKB IL10 IL13 IL15 IL17A IL18 IL1A IL1B IL2 IL24 IL2RA IL3 IL4 IL4R IL5 IL6 IL7 IL9 INS IRF1 IRF3 IRS1 ITGAL ITGAM ITGAV ITGB1 ITK ITPR1 JAK1 JAK2 JUN KAT5 KIT KITLG KRAS KRT18 LCK LCN2 LEP LGALS3 LMNA LTBR LYN MADD MALT1 MAP2K1 MAP2K4 MAP3K14 MAP3K5 MAP3K7 MAPK1 MAPK10 MAPK14 MAPK3 MAPK8 MAPK9 MAPT MCL1 MDM2 MEF2A MET MKI67 MLKL MMP2 MMP9 MOAP1 MPO MTOR MYC MYCN MYH6 NDUFS4 NFE2L2 NFKB1 NFKB2 NFKBIA NGF NGFR NLRP1 NLRP3 NOL3 NOS1 NOS2 NOS3 NOTCH1 NOX4 NPM1 NR3C1 NR4A1 NRAS NRG1 NRP1 NTRK1 NTRK2 NUMA1 ODC1 OLR1 P2RX7 PAK1 PAK2 PARP1 PAWR PCNA PCSK9 PDCD1 PDPK1 PEA15 PERP PHLPP1 PI3 PIDD1 PIK3C2A PIK3CA PIK3CG PIK3R1 PIM1 PLAUR PLG PLK1 PMAIP1 PML PPARA PPARG PPP1R13B PRDX2 PRF1 PRKAA1 PRKCA PRKCD PRKCI PRKCQ PRKCZ PRKDC PRKN PRNP PROC PRPF8 PSEN1 PTEN PTGS2 PTK2 PTK2B PTPA PTPN11 PTPN13 PTPRC PYCARD RAC1 RAF1 RARA RB1 RB1CC1 RELA RET RFFL RHOA RIPK1 RIPK3 RNF34 ROCK1 RPS6KB1 S100A9 SELL SERPINC1 SERPINE1 SET SFPQ SFRP1 SFRP2 SFTPD SHC1 SIAH1 SIRT1 SIVA1 SKP2 SMAD2 SMAD7 SMPD1 SMPD2 SOCS3 SOD1 SOD2 SP1 SPP1 SPTAN1 SQSTM1 SRC STAT1 STAT3 STAT5B STAT6 STK11 STK3 STK4 SUMO1 SYK TERT TET2 TFPI TGFA TGFB1 TGFBR1 THBS1 TIMP1 TIMP3 TLR2 TLR3 TLR4 TMBIM1 TMBIM4 TNF TNFAIP3 TNFRSF10A TNFRSF10B TNFRSF10C TNFRSF10D TNFRSF11B TNFRSF12A TNFRSF1A TNFRSF1B TNFRSF21 TNFRSF25 TNFRSF8 TNFSF10 TNFSF11 TNFSF12 TNFSF13B TNNI3 TOP1 TP53 TP63 TP73 TRADD TRAF1 TRAF2 TRAF5 TRIAP1 TXN ULK1 UNC5A UNC5B VCAM1 VDAC1 VEGFA VHL VIM WWOX XBP1 XIAP YAP1 YWHAB YWHAE YWHAG YWHAH YWHAQ YWHAZ ZC3H12A

Column: 41598_2024_73571_MOESM2_ESM.xlsx-Entotic_cell_death-id
Genes (18): ATG5 BECN1 CDC42 CDH1 CYBB DIAPH1 EZR GZMB LPAR2 MAP1LC3A MRTFA MTOR RHOA RNF146 RUBCN TNFSF10 TP53 UVRAG

Column: 41598_2024_73571_MOESM2_ESM.xlsx-cuproptosis-id
Genes (17): ATP7A ATP7B CDKN2A DBT DLAT DLD DLST FDX1 GCSH GLS LIAS LIPT1 MTF1 PDHA1 PDHB SLC25A3 SLC31A1

Column: 41598_2024_73571_MOESM2_ESM.xlsx-autophagy-id
Genes (221): AMBRA1 APOL1 ARNT ARSA ARSB ATF4 ATF6 ATG10 ATG101 ATG12 ATG13 ATG14 ATG16L1 ATG16L2 ATG2A ATG2B ATG3 ATG4A ATG4B ATG4C ATG4D ATG5 ATG7 ATG9A ATG9B ATIC BAG1 BAG3 BAK1 BAX BCL2 BCL2L1 BECN1 BID BIRC5 BIRC6 BNIP1 BNIP3 BNIP3L CALCOCO2 CAMKK2 CANX CAPN1 CAPN10 CAPN2 CAPNS1 CASP1 CASP3 CASP4 CASP8 CCL2 CCR2 CD46 CDKN1A CDKN1B CDKN2A CFLAR CHMP2B CHMP4B CLN3 CTSB CTSD CTSL CX3CL1 CXCR4 DAPK1 DAPK2 DDIT3 DIRAS3 DLC1 DNAJB1 DNAJB9 DRAM1 EDEM1 EEF2 EEF2K EGFR EIF2AK2 EIF2AK3 EIF2S1 EIF4EBP1 EIF4G1 ERBB2 ERN1 ERO1A FADD FAS FKBP1A FKBP1B FOS FOXO1 FOXO3 GAA GABARAP GABARAPL1 GABARAPL2 GAPDH GNAI3 GOPC GRID1 GRID2 HDAC1 HDAC6 HGS HIF1A HSP90AB1 HSPA5 HSPA8 HSPB8 IFNG IKBKB IKBKE IL24 IRGM ITGA3 ITGA6 ITGB1 ITGB4 ITPR1 KIF5B KLHL24 LAMP1 LAMP2 MAP1LC3A MAP1LC3B MAP1LC3C MAP2K7 MAPK1 MAPK3 MAPK8 MAPK8IP1 MAPK9 MBTPS2 MLST8 MTMR14 MTOR MYC NAF1 NAMPT NBR1 NCKAP1 NFE2L2 NFKB1 NKX2-3 NLRC4 NPC1 NRG1 NRG2 NRG3 P4HB PARP1 PEA15 PELP1 PEX14 PEX3 PIK3C3 PIK3R4 PINK1 PPP1R15A PRKAB1 PRKAR1A PRKCD PRKCQ PRKN PTEN PTK6 RAB11A RAB1A RAB24 RAB33B RAB5A RAB7A RAC1 RACK1 RAF1 RB1 RB1CC1 RELA RGS19 RHEB RPS6KB1 RPTOR RUBCN SAR1A SERPINA1 SESN2 SH3GLB1 SIRT1 SIRT2 SPHK1 SPNS1 SQSTM1 ST13 STK11 SUPT20H TBK1 TM9SF1 TMEM74 TNFSF10 TP53 TP53INP2 TP63 TP73 TSC1 TSC2 TUSC1 ULK1 ULK2 ULK3 USP10 UVRAG VAMP3 VAMP7 VEGFA VMP1 WDFY3 WDR45 WDR45B WIPI1 WIPI2 ZFYVE1

Column: 41598_2024_73571_MOESM2_ESM.xlsx-Apoptosis_like_morphology-id
Genes (143): ADIPOQ ADRB3 AIFM1 ANKRD36B ANXA1 ANXA5 APAF1 APOL1 APP AR ATOH1 ATP12A ATRIP BAD BAK1 BAX BCL2 BCL2L1 BCL2L10 BCL2L11 BCL2L2 BECN1 BIK BIRC5 CAPN1 CASP1 CASP2 CASP3 CASP6 CASP7 CASP9 CAT CAV1 CCND1 CD4 CD40 CD44 CD47 CDKN1A CHP1 CUL3 CYCS DNAH8 DNASE1 DYNC1I2 EDN1 EDNRB EGFR ENDOG EPO ETS1 F2R FAM111A FAS FDFT1 FDPS GADD45A GLI1 GPR87 GSN GZMA H1-1 H2BC21 H3C15 HERPUD1 HTRA2 IDO1 IL3 JAK2 JAK3 JUN LALBA LEP LINGO1 LTF MAP3K1 MAPK1 MAPK13 MAPK14 MAPK8 MCL1 MDM2 MIOX MKI67 MYC NDE1 NME1 NOS1 NOS2 NOS3 PARP1 PDE5A PDGFD PLA2G4A PLAAT4 PPP3R2 PRDX4 PRDX5 PRDX6 PRKCA PRKCD PRKCE PSIP1 PTCH1 RAF1 RASSF1 REN RPS5 RUNX3 SALL4 SERPINB9 SIRT1 SIRT2 SIRT3 SLC6A3 SNCA SQLE STAT5A STK17B TDRD3 TERF1 TERT TFPT TGM1 THBS1 TLR3 TNF TNFRSF10A TNFRSF10B TNFSF10 TOP3B TP53 TP73 TREX1 TUBA1B TUBA4A TUBB UBE3C USP9X VDAC1 VIM WNK3 XDH

Column: 41598_2024_73571_MOESM2_ESM.xlsx-anoikis-id
Genes (27): AKT1 BCL2 BRMS1 CAV1 CEACAM5 CEACAM6 CHEK2 CRYBA1 DAPK2 E2F1 IKBKG ITGA5 ITGB1 MAP3K7 MCL1 MTOR NOTCH1 NTRK2 PDK4 PIK3CA PTK2 PTRH2 SNAI2 SRC STK11 TLE1 TSC2
